Paper: PMC4330337
Gene lists read by software from the paper's tables and supplementary files (Rummagene). Names were converted to human gene symbols, whatever the organism studied; row order is not kept.

Column: supp_gku1197_nar-02007-met-z-2014-File004.xlsx-hsa-miR-218_targets-A_list_of_negative_control_genes_that_are_validated_targets_of_the_tumor_suppressor_miR-218
Caption: SUPPLEMENTARY DATA
Genes (61): TNIP2, OBI1, EFNB2, EBP, COL4A1, PHC3, RICTOR, RARA, JCAD, CDKN1B, ACTN1, LASP1, HECTD2, BIRC6, MBNL2, TPD52, SREK1, BLCAP, ATP6V0E1, GPM6A, NFE2L1, TTC33, FAM13B, SERINC3, STAM2, MRPS27, NACC1, SLC38A1, RNF38, MAFG, THOC2, VOPP1, RHBDD1, IKBKB, KLF9, AKAP8, SLC11A2, CAMTA1, ETS2, PTPN11, CENPO, FOXN2, SSH1, AHI1, PUM2, BTBD7, POGK, LAMB3, CNTNAP2, RIT1, KATNAL1, DUSP18, SP1, GLCE, EFNA1, NUP93, PRORP, BTF3L4, AGPAT5, KLHL13, OLIG2
